Gene lists read by software from the paper's tables and supplementary files (Rummagene). Names were converted to human gene symbols, whatever the organism studied; row order is not kept.

Genes (6): GHRHR MUC1 LOXL2 TCF4 PHF6 SRSF5
Column: biomedicines-10-02359.nxml--Gene
Caption: targets for novel therapeutics [95]. Examples of the targetable splice variants are listed in **Table 4**  Splice variants involved in OSCCCyclin D1FIRFGFGHRHRLCN2, NGALLOXL2MAGE-A10MUC1PHF6SRSF5TCF4

Paper: PMC9598679
